Paper: PMC9017470
Gene lists read by software from the paper's tables and supplementary files (Rummagene). Names were converted to human gene symbols, whatever the organism studied; row order is not kept.

Column: AJMB-14-70.nxml--Unnamed_1
Caption: Receptors (GPCR) as the most prominent class of targets for iturin (Figure 4 and **Table 4**)  Swiss Target Report (prediction of GPCR’s, Caspases and ACE as targets for Iturin) and predicted Cyclin dependent kinases (CDK’s) through mapping against IturinCHRNDCHIAGNPATACEGHRLBIRC3BACE2BACE1ACKR3CALCRLCPB2CPN1CASP1CASP2CCND1P11802CDK2HDAC8CTRCSTAT6MC5RCBX4UGCGTACR1CCKBRIL1BF2R
Genes (26): BACE1, BACE2, BIRC3, CBX4, ACKR3, CTRC, TACR1, GNPAT, STAT6, CASP1, MC5R, CPB2, IL1B, CDK2, ACE, GHRL, CHRND, CASP2, F2R, CALCRL, HDAC8, CCKBR, CCND1, CPN1, UGCG, CHIA

Column: AJMB-14-70.nxml--Unnamed_2
Genes (12): CASP5, CASP3, CASP8, NAPSA, CASP7, CTSD, CASP4, CASP1, CASP6, CASP12, CASP2, REN
